Paper: PMC12603121
Gene lists read by software from the paper's tables and supplementary files (Rummagene). Names were converted to human gene symbols, whatever the organism studied; row order is not kept.

Column: 41467_2025_Article_64847.nxml-Table_2-Gene
Genes (10): GRAMD4, KIF3B, RSBN1, AKAP13, TGFBR3, TCF7, TTC19, SLC43A2, NCALD, ATP2B2

Column: 41467_2025_Article_64847.nxml-Table_3-Gene
Genes (32): CXCR5, TBX1, D2HGDH, IL4R, COLEC10, GIGYF2, IL2RB, RUNX1, ANO1, ZNF365, SMAD3, UBAC2, SEC61B, NCOA1, GPX4, AKAP11, NDFIP1, JAZF1, TBX21, IRF4, GLB1, BACH2, ZFP90, BCL2L11, HDAC7, COG6, PTPRC, IL7R, SLC7A10, PTP4A3, CD247, IL2RA

Column: 41467_2025_Article_64847.nxml-Table_4-Gene
Genes (16): SLMAP, PTTG1, PCLO, CDHR3, STX1B, DEFB136, CDK5RAP2, CTLA4, GPD2, CEP97, DPP4, MECOM, KCTD13, EXOC6, PRAG1, CD226

Column: 41467_2025_Article_64847.nxml-Table_5-Gene
Genes (17): BCL2L11, TLR1, FLG, IL4R, CDHR3, ALOX15, SLC22A4, OTULINL, TESPA1, TCF7, ZPBP2, GSDMB, PITPNM2, TP63, SH2B3, FUT2, IL7R

Column: 41467_2025_64847_MOESM3_ESM.xlsx-Supplementary_Data_1-Unnamed_14
Genes (83): NPNT, ITPKA, EEFSEC, PHACTR2, RILPL2, CHMP1A, TMEM182, CLEC16A, PPARG, BCL2, TSLP, OVOL1, SLC43A2, SEMA3F, OPA1, IER5L, SPATA32, GATA3, RSBN1, RAD51B, FASLG, TLR1, HDAC7, HTR4, TNFAIP8, RUNX3, HDGFL1, UNK, ZBTB10, TCF7, ADORA1, MUC5AC, XKR6, OTULINL, IL4R, TTC19, FADS2, SLC7A10, BLTP1, IL2RA, COG6, NCALD, TCP11, GRAMD4, D2HGDH, AKAP13, HHIP, RORA, IL6, ITGB8, STAT6, HLA-DQA1, ID2, IL33, NRROS, SPRY1, RIN3, SYMPK, ZBTB47, PPP1R3B, IL7R, TGFBR3, PTP4A1, UBAC2, TSPAN8, STAT5A, EMSY, PLXNC1, FLG, LPP, SMAD3, ETS1, GLB1, ARFRP1, ACOXL, ATP2B2, KIF3B, PTPRC, CD247, ORMDL3, RUNX1, IL2RB, BACH2

Column: 41467_2025_64847_MOESM3_ESM.xlsx-Supplementary_Data_2-Unnamed_14
Genes (45): PTP4A3, AKAP11, ANO1, CYP2S1, IL2RB, GLB1, CLEC16A, COG6, NDFIP1, COLEC10, FOXP1, RAB5B, TBX1, SMAD3, CD247, GPX4, HDAC7, BCL2L11, IL33R, SEC61B, HLA-DQB1, ALOX15, GIGYF2, GATA3, ZNF365, ZEB2, SLC7A10, STARD3, PTPRC, IL33, IL7R, D2HGDH, ZFP90, BACH2, IL2RA, WDR36, UBAC2, JAZF1, RUNX1, CXCR5, IL4R, ANXA9, IRF4, TBX21, NCOA1

Column: 41467_2025_64847_MOESM3_ESM.xlsx-Supplementary_Data_3-Unnamed_14
Genes (5): NEK6, WDR36, SPIRE2, IL33, HLA-DRA

Column: 41467_2025_64847_MOESM3_ESM.xlsx-Supplementary_Data_4-Unnamed_14
Genes (90): PHACTR2, SMAD3, RIN3, RORA, PTTG1, IL2RA, COG6, ALOX15, PLXNC1, TMEM232, ID2, CTLA4, PPP1R3B, STAT5A, FOXP1, GSDMB, LPP, KCTD13, IL4R, SEMA3F, FADS1, OVOL1, GATA3, PRAG1, RSBN1, CDK5RAP2, BCL2, IL2RB, RTEL1, ABCA7, IL7R, CD226, DEFB136, FASLG, TTC19, HDAC7, RUNX3, OPA1, CDHR3, RPS26, DUSP22, SLC7A10, CEP97, RUNX1, BLTP1, IL33, PHF3, CLEC16A, HDGFL1, NPNT, UBAC2, MUC5AC, PCLO, ETS1, D2HGDH, TCF7, PTPRC, DPP4, MECOM, ITGB8, ZNF365, TLR1, GLB1, EXD1, PITPNM2, HLA-DQA1, EEFSEC, CHMP1A, STX1B, NEK6, XKR6, NDFIP1, ACOXL, TGFBR3, TSLP, EXOC6, ZNF652, ZBTB10, EMSY, NRROS, TNFAIP8, BACH2, RAD51B, PPARG, STAT6, GPD2, CD247, HTR4, TMEM182, MAX

Column: 41467_2025_64847_MOESM3_ESM.xlsx-Supplementary_Data_5-Unnamed_6
Genes (125): XKR6, GRAMD4, TBX1, STAT5A, RUNX3, BACH2, ALOX15, ZNF652, TGFBR3, ADORA1, NCALD, DUSP22, SMAD3, ITGB8, EXOC6, KIF3B, PCLO, CXCR5, BCL2, COG6, OTULINL, ZEB2, FASLG, DPP4, IL33, AKAP11, EXD1, IL2RB, GSDMB, HLA-DQA1, SLC7A10, TCF7, SPRY1, NDFIP1, ABCA7, ZNF365, MAX, GPD2, KCTD13, PTPRC, TMEM182, CYP2S1, MECOM, MUC5AC, TLR1, FLG, CLEC16A, HTR4, ACOXL, OPA1, PPP1R3B, NEK6, LPP, HDAC7, RUNX1, PTTG1, PITPNM2, SLC43A2, CD226, CD247, PHF3, RTEL1, SLMAP, IER5L, STX1B, SYMPK, CDC42SE2, TNFAIP8, AKAP13, TTC19, EEFSEC, UNK, RPS26, SPATA32, ID2, ETS1, EMSY, CHMP1A, PRAG1, PTP4A3, IL7R, GATA3, BLTP1, IL4R, D2HGDH, TSPAN8, SEC61B, RORA, NRROS, PHACTR2, JAZF1, IL2RA, NPNT, IRF4, CTLA4, PPARG, RAD51B, GLB1, UBAC2, RIN3, FOXP1, TCP11, TMEM232, ANO1, ANXA9, OVOL1, GIGYF2, DEFB136, TSLP, CDHR3, TBX21, HDGFL1, CDK5RAP2, RSBN1, COLEC10, STAT6, CEP97, ZBTB10, NCOA1, HHIP, ATP2B2, SEMA3F, IL6, PLXNC1, ZFP90

Column: 41467_2025_64847_MOESM3_ESM.xlsx-Supplementary_Data_11-Unnamed_1; 41467_2025_64847_MOESM3_ESM.xlsx-Supplementary_Data_11-Unnamed_2
Genes (22): ORMDL3, GNGT2, IL18RAP, CTSK, ARNT, SMAD3, NPNT, SUOX, TSLP, GSDMB, COLEC10, ZPBP2, FNIP1, GATA3, RPS26, INO80E, IL13, SLC22A5, RAB5B, MAPK3, MED24, ANXA9

Column: 41467_2025_64847_MOESM3_ESM.xlsx-Supplementary_Data_12-Unnamed_1
Genes (324): TSLP, PPP1R1B, NEK6, ALOX15, GPANK1, SUOX, VWA7, ATP6V1G2, LRRC3C, D2HGDH, STX1B, IL6, ABHD16A, PGAP3, SETDB1, PRSS53, NELFE, TRIM39-RPP21, ERBB2, CARM1, MICB, PHB1, CSNK2B, ZSCAN9, BACH2, DDAH2, GPSM3, SLC2A4RG, CIITA, PRRC2A, TRIM27, ATG4B, PPT2, GSDMB, ENSA, RAD50, THRA, TRIM31, KDM8, HSD3B7, IL18R1, IL2, H3-3B, RBM6, SDK1, DAXX, FOXP1, CERS2, LIME1, SPINK7, IL3, ANO1, HLA-DQB1, KAT8, RSPO1, CDSN, HLA-DQA2, UHRF2, NR1D1, RIC1, TSPAN8, ZNF668, ZBTB22, PFDN6, SEPTIN8, SFTA2, FADS3, PRRT1, RUNX3, DXO, RNF5, BLK, PBX2, LRP1, IL33R, GLDC, ADCY3, SPINK9, MPHOSPH9, APOM, ITPR3, PHOSPHO1, MRPL38, RUVBL1, MFHAS1, STAT5B, STAT6, ACSL6, LST1, BCL2L11, ZNF646, WDR36, GNL2, CAMK4, SLC9A4, TM9SF2, ZPBP2, PLXNC1, MUCL3, GALK1, SKIC2, PGBD1, SPATA32, SDR9C7, RTP2, IP6K3, SMARCE1, HLA-DRA, IKZF3, MYRF, BLTP1, KIFC1, NDFIP1, NRROS, BCKDK, RAB5B, BCL2, C6orf15, DEFB134, LY6G6F, TNFRSF11B, BCL6, IL2RA, PRSS36, ANXA9, UGT3A1, TBX1, IL4R, SLC25A46, SEMA3F, GNGT2, HLA-DOB, KAT5, GPR18, IL2RB, KIF3A, SLC9A2, IL4, CD226, GLB1, IQCH, WHR1, MPIG6B, SYNGAP1, MCL1, HLA-DQB2, PELP1, OGFOD2, UBAC2, GATA3, ING5, SPIB, COG6, ACOXL, PCLO, ZSCAN12, IL21R, FADS1, PNMT, CYP2S1, CAPSL, PSMD3, MICA, UNC79, ITPKA, TAP2, CSF3, ZKSCAN3, TSBP1, NFKBIL1, RTEL1, IER5L, TMEM232, IL5, FBXO38, HLA-B, TRIM39, MUC22, CLEC16A, TLR1, TUBB, MINAR2, PSORS1C2, PSORS1C1, NOTCH4, SNIP1, RPP21, AGPAT1, FANCA, SERGEF, THAP12, OR2J2, TCP11, IRF1, BCL7C, ERBB3, LY6G6C, RPS26, RELA, ARFRP1, DDX39B, EHMT2, LPP, ITGB8, UQCC2, TRIM26, TRERF1, RAPGEF6, FBXL19, ARNT, KRT20, GSDMA, COLEC10, RNASEH2C, IRAG1, HSPB9, TRIM38, MSH5, ABI3, EMSY, ACO2, RIN3, IL13, BAG6, MINDY1, STX4, CYP21A2, VARS1, HLA-DQA1, CSF2, NCR3, PPARG, CCHCR1, SNX32, IL1R1, GIGYF2, CD247, C6orf47, THAP4, ZBTB25, NSMCE1, LSM2, FEN1, POU5F1, EEFSEC, DNALI1, MSRA, MTRFR, PPP1R3B, EGFL8, NUP210L, SNORC, OR12D3, HSPA1L, SLC22A4, HSPA1B, ADAM19, CCNI2, EGR2, NGEF, UNK, ADAD1, LY6G5B, FNIP1, WDR46, IL7R, RORA, SLC44A4, BTNL2, AGER, SETD1A, TMEM258, ZSCAN31, CFB, PITPNM2, XKR6, STARD3, GTF2H4, GAL3ST2, CDC42SE2, FADS2, SAPCD1, AAGAB, IL21, GPR183, ZNF652, ARRB2, GATA4, KCTD13, C2, CLIC4, ATF6B, LTA, TNXB, CLIC1, STAT5A, IL18RAP, NCOA1, MCCD1, KCNJ13, OVOL1, IL33, OR2B3, XTBD1, MED24, HLA-E, ZFP90, MEIKIN, IL36R, HDAC7, HLA-DOA, P4HA2, ZGPAT, TCF19, DTYMK, SLC22A5, PDLIM4, SMAD3, AIF1, TCAP, ORMDL3, MLLT10, CTSK, TPD52L3

Column: 41467_2025_64847_MOESM3_ESM.xlsx-Supplementary_Data_14-Unnamed_3
Genes (408): SLC67A2, UBAC2, HEMK1, GPR18, IKZF4, CCN3, MST1R, RAB5B, CLEC16A, PPP1R1B, UBA7, CACNA2D2, FADS2, PTRHD1, MIGA2, PNMT, DNAH12, EFCAB13, FADS3, DOK6, PDLIM4, CYB561D2, TUBB3, ACSF3, BACH2, TCTA, BCL2, MON1A, SEZ6L2, GMPPB, GATA3, SPTB, TMEM259, NOL4L, BCL2L11, STAT5A, SPTBN5, IMPG2, TRPV2, TAOK2, SETD1A, LOC124902436, SCUBE3, MYBPH, LGSN, IL1R1, KLHDC8B, BANF1, HHIP, DENND6A, ARMC5, MTMR9, PRAG1, DBNDD1, SIPA1, FEN1, RBM6, CASC3, IL18RAP, NFATC3, PIGL, FAM167A, SPINK7, MRPL38, IKZF3, DEXI, TUBG2, SNX32, NAGLU, WBP2, GNGT2, ZGPAT, TMEM258, HES1, SEMA3F, SYMPK, TLR1, CHMP1A, MYRF, ACOXL, ARNT, MST1, RNF123, MED24, NSMCE1, ZNF768, DRC4, HDAC7, CD2BP2, NEK6, NRROS, INKA1, STEAP1B, SLC9A4, LIME1, GNAT1, DOC2A, EFEMP2, SPIRE2, COG6, FAM86B1, ZNF778, CTSB, SLMAP, SPINK9, TRMT10C, PTPA, PCNP, PPARD, MAPK3, NXPE3, ZNF76, HYAL1, RUNX3, CORO1A, PDF, COG8, PTP4A3, SAMD12, FADS1, TLR10, TARS2, ANXA9, INO80E, POMC, TNFSF18, GNAI2, FBXO45, ZPBP2, NDFIP1, ADORA1, GAL3ST2, CLDN23, SMAD3, PRSS53, TNFSF11, GSDMA, STX1B, GPD2, TCAP, ARPC5L, FAM114A1, MCAM, EEFSEC, TNFRSF6B, DPEP1, CDC42SE2, GHRL, TLCD3B, KPNB1, ZFP90, DCAKD, RNF40, SEC61A1, NCOA1, SPG7, FLNB, FBXL20, RNASEH2C, CYP26C1, ORMDL3, HORMAD1, BCKDK, TEAD3, ENSA, CDH3, TREH, IFRD2, OSBPL7, STAT5B, EIF1AD, KCNJ13, IL4R, VKORC1, GPX2, KAT8, YPEL3, CHI3L1, ITGAM, PLCD3, MAX, STMN3, POLR2E, PSMD4, TRIM65, RPS26, DAGLA, TSPAN8, IRF4, GNPDA1, CDH15, HSD17B4, SEPTIN1, SETDB1, SENP7, SLC38A3, CRAT, SPATA33, AP5B1, P4HA2, SLC2A4RG, SNORC, GDF11, HYCC1, LRP1, NCOR1, PLA2G15, BCL7C, HSD3B7, FBXO38, LAT, CHURC1, ARHGAP45, TTC19, CAVIN1, DENR, PLEKHM1, SPATA2L, RAB1B, SCRN2, DEF6, MAPT, CENPV, RBM5, STARD3, GRIN3B, B4GAT1, GLB1, CTSS, TNFAIP8, PRRT2, IL33, UTP4, CHIT1, RUVBL1, FAM90A10, D2HGDH, PHLDB1, TMPRSS6, PAGR1, IL18R1, PRSS36, MC1R, XTBD1, NICN1, AKAP11, ZNF652, NUSAP1, NMT1, RAB15, FBF1, TEN1, FIBP, GMEB2, NAA80, CDH1, VPS9D1, ADORA2B, SPATA32, IRF1, TANGO6, ITGAX, RMDN3, C3orf62, HINT1, DRAP1, DCLRE1B, IL36R, FNTB, RP1L1, TLR6, TCP11, STX4, SOCS1, GSDMB, GSTCD, DOLPP1, RASSF1, ATG4B, COLEC10, RMI2, LMBRD2, KIF3B, ZNF646, PPARG, PEX3, RAD50, ZBTB10, MSL1, PPP4C, NCALD, SLC35G5, GDPD3, STAT6, CENPO, UNC13D, MAPKAPK3, TNFRSF11B, KLHL25, ARF4, SLC22A4, GIPR, NEU4, TBKBP1, PSMD3, CFAP119, SLC22A5, FANCA, SUOX, ABCA7, MAP3K14, ZBTB46, TBX6, TXNRD2, ADCY3, TNFSF4, TMEM182, IP6K1, CPNE7, HYAL3, TMEM219, USP17L2, ARFRP1, PGAP3, IER5L, KCTD13, GNB1L, ACSL6, MSRA, IL7R, NGEF, SLC9A2, GALR2, AKAP13, GOLPH3L, DMWD, CNN2, SOX7, DNAJC27, SH3GLB2, ZNF668, AMT, CD226, EPS8L2, GALK1, PITPNA, GRAMD4, MLLT10, JAZF1, MCL1, MARS1, ZNF771, IL33R, DMPK, STAT3, PTPN22, CAMKV, PRSS8, DEFB134, TSGA10IP, CTSK, TRIM47, ASPHD1, FOXO1, ERI1, RPL10A, PSMB7, NEIL2, PHYHD1, RTEL1, DDX28, DDX6, DUSP22, C3orf18, IL6, NPNT, SLC7A6, PHTF1, FDFT1, MFHAS1, PYDC1, RTP5, PRR14, BLTP1, ZSWIM7, PPP1R3B, BLK, GCA, PPFIA4, RAPGEF6, FLG, CERS2, SOWAHA, PRSS55, AAGAB, TBX1, MVP, OVOL1, MAP3K11, RTL10, ADO, NPIPB12, GRB7, WDR36, CDK10, ERBB2, MEIKIN, IL2RB
